Paper: PMC12306624
Source: Rummagene, which extracts columns of genes from supplementary tables. Genes are given as human symbols even where the study used another organism, and not in the table's order.

Column: jciinsight-10-190992-s094.xlsx-Human-gene
Genes (870): AASS, ABCC5, ABI1, ABLIM1, ABTB2, ACBD6, ACER3, ACSL3, ACSL4, ACSS3, ACVR1B, ACYP1, ACYP2, ADAMTS16, ADAMTS17, ADAMTSL3, ADARB1, ADCY5, ADD3, ADGRF1, ADGRL2, ADK, ADNP, AEBP2, AFMID, AGBL4, AGPAT4, AHCYL1, AHCYL2, AHI1, AK3, ALDH1A2, ALDH1L1, ALPK3, ANKIB1, ANKRD13C, ANKRD28, ANKS1A, AP2A2, AP2B1, AP3B1, APBB2, ARB2A, ARHGAP18, ARHGAP24, ARHGAP6, ARHGEF3, ARHGEF38, ARHGEF7, ARID1A, ARID5B, ARL17B, ARNT2, ARRDC3, ASAP2, ASH1L, ASRGL1, ASTN2, ASXL2, ATF7IP2, ATG7, ATL2, ATOSA, ATP2C1, ATP6V0A1, ATP6V0A4, ATP6V0E1, ATP6V1A, ATP8A1, ATP9B, ATRN, ATXN1, ATXN7L1, AUH, B2M, BACH2, BBOX1, BCAS3, BCKDHB, BCL2, BCL7C, BCL9, BCLAF3, BCR, BDH1, BLNK, BMERB1, BMP6, BMPR1A, BRAF, BTBD9, C2CD5, C5AR1, CACNA1D, CACNB4, CALCR, CAMK2D, CAMTA1, CAPN2, CAPZB, CARMIL1, CARS2, CASR, CATSPER2, CBFB, CBLB, CCDC148, CCDC178, CCDC91, CCNH, CCNL1, CCSER1, CD58, CDC42SE2, CDH16, CDHR3, CDK14, CDK19, CDK6, CECR2, CELF1, CEP112, CEP120, CEP192, CEP85L, CFAP221, CFAP70, CGNL1, CHD2, CHIC1, CHP1, CHSY1, CLASP1, CLASP2, CLCN5, CLCNKA, CLDN10, CLDN16, CMSS1, CMTM4, CMYA5, CNKSR3, CNNM2, CNOT6L, CNTN4, COL19A1, COL4A5, COL6A1, COL8A1, COMMD10, CPEB2, CPEB3, CPM, CPNE8, CPPED1, CPVL, CREB3L2, CREBBP, CRIM1, CRTC1, CRYBG1, CRYL1, CSGALNACT1, CSNK1A1, CTBP2, CTIF, CTNNAL1, CTTNBP2, CUL3, CUX1, CYB5A, CYP7B1, CYS1, CYTH3, DAAM1, DACH1, DARS1, DCAF6, DCDC1, DCDC2, DDAH1, DDB1, DENND2A, DEPTOR, DGKH, DHFR, DHX15, DIP2B, DIP2C, DIS3L2, DLG1, DMGDH, DNAI4, DNAJC1, DNAJC11, DNAJC5, DNM3, DOCK3, DOCK4, DPH6, DPP6, DPY19L2, DSTYK, DUSP9, DYNC2I1, DYRK1A, DZIP1, ECHDC2, EDA, EEA1, EFCAB6, EFHD1, EFR3A, EGF, EGLN1, EIF4A2, ELF2, ELL, ELOVL6, ELP4, ENOX1, EPB41L3, EPB41L4B, EPHA4, ERBB4, ERBIN, ERRFI1, ETNK1, EVA1A, EVI5, EXT1, FAF2, FAM107B, FAM110B, FAM120B, FAM135A, FAM184A, FAM199X, FARP1, FARP2, FARS2, FBRSL1, FBXL3, FBXO11, FBXW7, FCHSD2, FGD4, FGF13, FGF14, FHIP1A, FLNB, FMN1, FMNL2, FMO4, FNDC3B, FOXO1, FOXO3, FOXP1, FOXP2, FRAS1, FREM1, FREM2, FRK, FRMD4A, FRS2, FRY, FSD1L, FTCDNL1, FTO, FUS, FXR1, FXYD6-FXYD2, G3BP1, GABARAPL1, GAD1, GALK2, GALNT10, GALNT11, GALNT14, GALNT18, GALNT7, GCNT2, GDAP1, GHR, GLDC, GLS, GLUD1, GNA13, GNAQ, GNG7, GP2, GPATCH2L, GPATCH8, GPC6, GPHN, GPI, GPR39, GRIP1, GSN, GSTO2, GTF2H2, GTF2H2C, GTF2IRD2, HABP4, HDAC8, HDAC9, HECTD2, HHAT, HIBADH, HIP1, HIVEP2, HLF, HMBOX1, HMCN1, HNRNPC, HOXA3, HOXB3, HPCAL1, HPRT1, HS6ST2, HSD11B2, HSD17B12, HSPA12A, HUWE1, ICA1, IFT122, IFT74, IFT88, IGFBP7, IL15, IMMP2L, INPP4B, INPP5A, INPP5B, INSR, INTS6, INVS, IPCEF1, IQCK, IRX2, ITGA2, ITGB6, ITPKB, ITPR1, ITPR2, JAG1, KANK1, KANSL1, KANTR, KAT6B, KCNJ10, KCNJ16, KCNN3, KCP, KCTD1, KCTD16, KDM6A, KHDRBS3, KIAA1958, KLF12, KLHDC10, KLHL13, KLHL24, KLHL32, KLHL5, KLRD1, KNG1, LARP4B, LARS2, LCLAT1, LDLRAD4, LGR4, LIMS1, LIN52, LINGO2, LIPA, LMF1, LNPEP, LPP, LRCH1, LRMDA, LRP1B, LRP6, LRRC28, LRRC37A3, LSAMP, LTBP1, MACF1, MACROD1, MAGED1, MAGI1, MAGI2, MAGI3, MALRD1, MAML2, MAML3, MAN1A1, MAN2A1, MAP2K1, MAP2K4, MAP2K6, MAP3K13, MAP3K2, MAP3K5, MAPK1IP1L, MAPK4, MAPKBP1, MARCHF6, MARK1, MBD5, MBNL3, MCC, MCCC1, MDFIC, MECOM, MED13L, MEF2A, MEF2C, MERTK, MFF, MFHAS1, MGAT4A, MGLL, MGMT, MICAL3, MICU2, MINDY3, MIPOL1, MITF, MKRN1, MLH3, MLLT10, MNAT1, MPPED2, MRPL33, MRPS25, MRRF, MRTFB, MSANTD2, MSI2, MSR1, MSRA, MTA3, MTCL1, MTMR12, MTR, MTSS1, MTURN, MYH10, MYLK, MYO3B, MYO5C, MYO6, N4BP2L1, N4BP2L2, NAAA, NAALADL2, NAIP, NALF1, NAV2, NBDY, NBEAL1, NCKAP5, NCOA2, NCOA3, NCOA6, NEBL, NEDD4L, NELL1, NF1, NFE2L2, NFIB, NHLRC3, NHS, NINL, NME5, NOL10, NPNT, NPR3, NPY1R, NR2F2, NR3C2, NRCAM, NRG1, NRK, NT5DC1, NUDT4, NUFIP2, NUMB, NUP214, OCLN, OGDHL, OGT, OSBPL10, OSBPL9, OXR1, OXSR1, P4HA1, PALM, PAN3, PANK1, PAPPA2, PARN, PARVA, PAX8, PCCA, PCDH9, PCGF5, PCNX1, PCNX2, PDE10A, PDE1A, PDE7A, PDE7B, PDE8A, PDE9A, PDK4, PDLIM5, PDSS2, PDZRN3, PFKFB2, PFKFB3, PHACTR1, PHC2, PHF21B, PHF3, PHKB, PHLDB2, PHTF1, PIAS2, PICALM, PIK3CA, PIK3R1, PIP5K1B, PITPNB, PITPNC1, PLA2G12A, PLCL1, PLCL2, PLEKHA5, PLEKHA6, PLEKHG1, PLEKHM3, PLIN5, PLPPR1, PLS3, PLXDC2, PLXNA2, PMM2, PPCDC, PPHLN1, PPIL4, PPM1E, PPM1L, PPME1, PPP1CB, PPP1R12A, PPP1R13B, PPP2R2A, PPP2R2B, PPP4R2, PPTC7, PRICKLE2, PRKAG2, PRKAR1B, PRKCA, PRKCQ, PRKCZ, PRKD1, PRKN, PRKX, PSMD1, PSME4, PSPC1, PTGER3, PTH1R, PTH2R, PTK7, PTPN14, PTPRG, PTPRM, PUM3, PXDNL, QKI, QSER1, R3HCC1L, RAB2A, RAB3GAP2, RAB40C, RAB7A, RABGAP1, RAD9A, RALGAPA2, RALGPS1, RALYL, RAP1GAP, RAP1GDS1, RAP2C, RARS2, RBBP6, RBBP8, RBFOX2, RBM26, RBM41, RBMS1, RELCH, RERE, RFX7, RGS6, RHOBTB3, RIC3, RIC8B, RIMBP2, RIMKLB, RIPOR3, RNF10, RNF144B, RNF150, RNF152, RNLS, RP1, RPRD1A, RPS6KA5, RRBP1, RREB1, RSU1, RUSC2, S100A6, SAMD5, SAT1, SCAPER, SCD5, SCFD2, SCML1, SCTR, SCYL2, SEC14L1, SEC24B, SECISBP2L, SEMA4D, SEPTIN6, SF1, SF3B3, SFMBT2, SFPQ, SFRP1, SGK2, SGPP1, SGPP2, SGSM1, SH3RF1, SHISA6, SHISA9, SHLD2, SHROOM3, SHROOM4, SIK2, SIK3, SIL1, SIMC1, SKAP1, SKAP2, SKI, SLC10A7, SLC12A8, SLC16A12, SLC25A12, SLC25A13, SLC25A33, SLC25A46, SLC26A3, SLC2A13, SLC35D1, SLC38A1, SLC39A10, SLC39A9, SLC3A1, SLC44A1, SLC47A1, SLC4A4, SLC6A16, SLC7A6, SLCO3A1, SLX4IP, SMAD3, SMTNL2, SMURF2, SND1, SNED1, SNRK, SNX10, SNX27, SOCS5, SORBS1, SORCS2, SORL1, SOS1, SOS2, SOX6, SPATS2, SPIRE1, SPPL3, SPRED1, SPRED2, SPTLC3, SRGAP3, SRRM2, SSH1, STAM2, STARD13, STAT3, STAT5B, STK3, STK32A, STK32B, STK33, STK39, STOX1, STRBP, STRN3, STX18, STXBP4, STXBP5, STYXL1, SUCLG1, SUCLG2, SUFU, SULT1A1, SUSD6, SVIL, SVOPL, TAF2, TAMM41, TANC1, TANK, TAOK1, TARBP1, TASOR2, TASP1, TBC1D1, TBC1D14, TBC1D16, TBC1D23, TBC1D32, TBC1D8, TBC1D9, TBCK, TBL1X, TCF12, TCF20, TCIM, TENM4, TENT2, TENT4B, TFAP2B, TFCP2, TFCP2L1, TFEB, TFG, THEM4, THRB, THSD4, TIAM2, TLN2, TMEM135, TMEM161B, TMEM207, TMEM232, TMEM245, TMEM45B, TMEM52B, TMEM72, TNFRSF21, TNRC6C, TOM1L2, TOX, TPD52, TPD52L1, TPST2, TRABD2B, TRAK1, TRAPPC10, TRHDE, TRIM26, TRIM44, TRIM66, TRMT11, TRPM4, TSC22D2, TSGA10, TSPAN12, TSPAN9, TTC14, TTC28, TTC7A, TTC7B, TTLL5, TXNIP, UBE2E2, UBE2G1, UBE2H, UBE2N, UBE3A, UBE3D, UBP1, UBR1, UBR3, UGT2B7, UGT8, UHRF2, UMAD1, UNC13B, UNC13C, URI1, USP12, USP13, USP2, USP24, USP53, UST, UVRAG, VAPA, VAPB, VAT1L, VAV3, VGLL4, VPS35L, VPS39, VPS50, VTI1A, VWA8, WBP1L, WBP2NL, WDFY2, WDR27, WDR33, WDR35, WDR7, WDR72, WDR91, WNK1, WNK4, WSB1, WWP2, XKR6, XPO7, YEATS2, YY1, ZDHHC21, ZFAT, ZHX3, ZMIZ1, ZNF138, ZNF277, ZNF33A, ZNF385B, ZNF385D, ZNF407, ZNF420, ZNF507, ZNF518A, ZNF532, ZNF608, ZNF618, ZNF644, ZNF680, ZNF704, ZNF780B, ZSCAN5A, ZXDC
